Paper: PMC11348570
Source: Rummagene, which extracts columns of genes from supplementary tables. Genes are given as human symbols even where the study used another organism, and not in the table's order.

Column: 12964_2024_1782_MOESM2_ESM.pdf-0-BRD4
Genes (5): BCL2, BCL2A1, BCL2L11, GAPDH, PMAIP1
